Gene lists read by software from the paper's tables and supplementary files (Rummagene). Names were converted to human gene symbols, whatever the organism studied; row order is not kept.

Genes (116): AR ARNT ATF1 ATF2 ATF4 ATF6 BCL3 BCL6 BRCA1 CDX1 CEBPA CEBPB CEBPD CEBPE CEBPG CREB1 CREBBP CREM CTNNB1 DLX1 DLX2 E2F1 E2F4 E2F6 EGR1 EGR4 ELK1 ERG ESR1 ETS1 ETV4 FEV FLI1 FOS FOXH1 FOXO1 FOXO3 FOXO4 FOXP1 GABPA GATA1 GATA4 GLI1 GLI2 HBP1 HIF1A HNF4A HOXA5 HOXD3 ID1 IRF9 JUN JUNB JUND LEF1 MITF MYB MYBL1 MYBL2 MYC NFATC1 NFATC2 NFE2L2 NFIA NFIC NFKB1 NFYA NOTCH1 NR1H2 NR1H3 NR2F1 NR2F2 OLIG1 PAX6 PDX1 POU1F1 POU2F2 PPARA PPARD PPARG RARA RARB RARG RBPJ REL RELA RELB RFX1 RUNX1 RUNX2 SMAD1 SMAD2 SMAD3 SMAD4 SOX10 SP1 SP2 SP3 SPI1 SREBF1 SREBF2 STAT1 STAT2 STAT3 STAT5A STAT5B STAT6 TBP TCF7 TCF7L2 TFAP2A TP53 USF1 USF2 WT1 YY1
Column: 12931_2020_1368_MOESM2_ESM.xlsx-Execl_Table_S3-Excel_Table_S3_Enrichment_of_the_target_genes_of_known_transcription_factors_in_the_four_modules_strongly_correlated_with_PM_exposure
Caption: we annotated the modules for enriched KEGG pathways (Table 2 and Additional datasets: Data **S1**)  Additional file 2: Sheet data S1. Gene list of the 18 co-expressed gene modules identified from the PBMC profiling study. Sheet data S2. KEGG pathways and GO biological processes significantly enriched in the co-expressed gene modules. Sheet data S3. Enrichment of the target genes of known transcription factors in the four modules strongly correlated with PM exposure. Sheet data S4. Enrichment of the binding motifs of known transcription factors in the poised cis-regulatory regions of the genes of the four modules strongly correlated with PM exposure

Paper: PMC7245756
